Gene lists read by software from the paper's tables and supplementary files (Rummagene). Names were converted to human gene symbols, whatever the organism studied; row order is not kept.

Genes (11): ATP5PF, F10, F11, F12, F2, F3, F5, F7, F8, F9, MAMLD1
Column: gels-11-00013.nxml-Table_2-Formulation_Code

Paper: PMC11765167
